Paper: PMC10876778
Source: Rummagene, which extracts columns of genes from supplementary tables. Genes are given as human symbols even where the study used another organism, and not in the table's order.

Column: Data_Sheet_1.docx-3-Unnamed_0
Genes (20): ASTN2 ATP2B1 CACNA1A CAMTA1 INPP5A INPP5B LRCH1 MEF2D MLXIPL NCOR2 NFIB PDZRN4 PLA2G4A PLCE1 SLC24A3 SNX24 TBC1D16 YAP1 ZMYND8 ZNF462
